Gene lists read by software from the paper's tables and supplementary files (Rummagene). Names were converted to human gene symbols, whatever the organism studied; row order is not kept.

Genes (28): FAS, PRNP, ADAM9, HRG, MME, APP, CTSK, PCSK9, SORL1, TFPI, ANXA2, TMPRSS2, PSEN1, CAPN2, FASLG, ACE, CTSL, FURIN, WNT3A, ACE2, PSEN2, HSPD1, BST2, ECE1, CTSB, HMGB1, BACE1, DPP4
Column: spectrum.03854-22-s0002.xlsx-H1650-Unnamed_0; spectrum.03854-22-s0002.xlsx-HEK293T-Unnamed_0
Caption: spectrum.03854-22-s0002.xlsxshRNA screening results  Click here for additional data file

Paper: PMC10581035
